Source: Rummagene, which extracts columns of genes from supplementary tables. Genes are given as human symbols even where the study used another organism, and not in the table's order.

Genes (155): AASDH, ADCY5, ALDH1L1, APOH, ARL9, ATOH7, ATP6V1C1, ATP8B1, ATRNL1, BBS9, BCS1L, BET1, BRSK1, C2CD5, CACNG6, CACNG7, CACNG8, CCDC106, CCDC60, CCDC63, CCDC85C, CCNK, CHCHD6, CHST13, CIT, CKB, CLIC5, CMYA5, CNOT9, COX6B2, CRACD, CTNNA3, CUX2, CYP2U1, DCPS, DDX27, DHX35, DNAAF3, EIF5, ENDOV, EPN1, FAM171B, FBXO21, FBXW8, FECH, FILIP1, FNTA, FOXN2, GALNT13, GFRA1, GRID2, HACD2, HADH, HEATR5A, HECTD1, HERC4, HOOK3, HSPBP1, IL11, ITGAV, KCNA1, KCNA6, KCNB1, KIRREL3, KMT5C, KSR2, KYAT3, LEF1, LEP, LRRC4C, LRRTM3, MAP9, MARK3, MED13L, MOXD1, MYL2, MYPN, NARS1, NCALD, NEDD4L, NLRP9, NOS1, NPAS3, NPTX1, OVCH1, PAICS, PLCD4, PPAT, PPP1R16B, PPP6R1, PRKAB1, PRKCA, PRKCG, PSD3, RAB2A, RBM28, RNF170, RNF213, RNF25, RPL28, RPS6KA5, RPTOR, SACK1D, SETD3, SGMS2, SH3PXD2A, SHISA7, SLC41A3, SLC4A10, SPMAP2L, SRGAP3, SRP72, ST3GAL4, STAU1, STK36, STN1, STX7, SULT1B1, SULT1E1, SYT5, TENT2, TESC, THAP1, TMEM150B, TMEM190, TMEM233, TMEM238, TMEM86B, TMTC1, TNNI3, TNNT1, TRIM68, TRMT61A, TTLL4, TXNRD3, U2AF2, UBE2S, UGT2A1, UROC1, USP37, VSTM1, ZMAT4, ZNF142, ZNF226, ZNF227, ZNF234, ZNF235, ZNF404, ZNF45, ZNF580, ZNF581, ZNF784, ZNFX1, ZSCAN4, ZXDC
Column: Table1.xlsx-Protein_coding_genes-gene_name

Paper: PMC12267044
